Paper: PMC4843933
Gene lists read by software from the paper's tables and supplementary files (Rummagene). Names were converted to human gene symbols, whatever the organism studied; row order is not kept.

Column: ktmp-02-04-1102802.nxml--Chemokine
Caption: **Table 1**  Chemokines and their putative receptors involved in mediation of febrile responses. Summary of the chemokines and the chemokine receptors among mediators involved on the mediation of febrile response. The table shows studies performed with different species, different sites of testing of chemokine receptor agonists or antagonists, if there is involvement or not of PGs, and if the agonist action on brain results in physiological consequences which can be characteristic of integrated febrile responseCCL3CCL4CCL5CCL22CXCL8CXCL1CXCL2CXCL10CXCL12CCL2
Genes (10): CXCL2, CXCL12, CCL2, CCL22, CCL4, CCL3, CXCL8, CCL5, CXCL1, CXCL10
